Paper: PMC4742921
Gene lists read by software from the paper's tables and supplementary files (Rummagene). Names were converted to human gene symbols, whatever the organism studied; row order is not kept.

Column: srep20691.nxml--Gene
Caption: 1.75 × 10−8 for VFA, P = 4.43 × 10−8 for the VFA-SFA ratio, **Table 4**  Gender differences in how the variants influence fat distributionPLYPLAL1RBJPPARGITIH4-AS1GNPDA2CASC15 /PRLNUDT3VEGFANFE2L3LHX2BDNFMTCH2ALDH2OLFM4NRXN3MAF
Genes (15): ALDH2, BDNF, DNAJC27, GNPDA2, LHX2, LYPLAL1, MAF, MTCH2, NFE2L3, NRXN3, NUDT3, OCA2, OLFM4, PPARG, VEGFA
